Paper: PMC10601974
Gene lists read by software from the paper's tables and supplementary files (Rummagene). Names were converted to human gene symbols, whatever the organism studied; row order is not kept.

Column: PATH-259-441-s002.docx-0-Gene_symbol
Caption: (Thermo Fisher Scientific; Catalogue No. 4364344) and 0.2 μm forward/reverse primers (supplementary material, Table **S1**)  Figure S1. Characterisation of retinal histology of crb2a −/− model Figure S2. Global analysis of RNA‐seq data of retina from zebrafish crb2a −/− Figure S3. Expression of Crumbs protein complex‐associated genes in crb2a −/− retina in zebrafish Figure S4. Expression of mpp5 in zebrafish retina at 56 hpf Figure S5. Validation of FEM hub genes Figure S6. crb2a −/− shows increased expression of yap1 in retina Table S1. qPCR targets and primer sequences  Click here for additional data file
Genes (7): GAPDH TEAD3 AMOTL1 BMPR1A TJP2 YAP1 FST
